Paper: PMC4029770
Gene lists read by software from the paper's tables and supplementary files (Rummagene). Names were converted to human gene symbols, whatever the organism studied; row order is not kept.

Column: v1.xml-Table_1-Region
Genes (16): ABCA1, APOE, C3, CETP, CFH, CFI, COL8A1, ELN, LIPC, LPL, SERPINF1, SERPING1, SOD2, TIMP3, TLR3, VEGFA
